Paper: PMC12136444
Source: Rummagene, which extracts columns of genes from supplementary tables. Genes are given as human symbols even where the study used another organism, and not in the table's order.

Column: pone.0325385.s010.xlsx-Drug_Resistance_targets-Unnamed_2
Genes (19): ABL1, AKT1, ALK, BRAF, BTK, EGFR, EZH2, FGFR3, FLT3, IDH1, IDH2, KIT, KRAS, MET, MTOR, NTRK1, NTRK3, PDGFRA, PIK3CA
